Paper: PMC11305230
Source: Rummagene, which extracts columns of genes from supplementary tables. Genes are given as human symbols even where the study used another organism, and not in the table's order.

Column: mmc2.docx-0-Primers
Genes (7): FGF10 FZD1 NRP1 OGT ZEB1 HES5 YBX1
